Paper: PMC13087911
Gene lists read by software from the paper's tables and supplementary files (Rummagene). Names were converted to human gene symbols, whatever the organism studied; row order is not kept.

Column: v1.xml-Table_1-Gene
Genes (10): ITGB2, JAK1, JAK2, KIT, KRAS, NLRP3, NOD2, STAT1, STAT3, TLR8
